Gene lists read by software from the paper's tables and supplementary files (Rummagene). Names were converted to human gene symbols, whatever the organism studied; row order is not kept.

Genes (119): ADAMTS13, ADGRG5, AKNA, ALOX5AP, AOAH, ARAP2, ARHGAP30, ARHGAP45, ARHGAP9, ARL4C, ATP10A, ATP8A1, ATP8B4, BIN2, CARD11, CCDC57, CCDC69, CCDC88B, CCL3, CCL5, CCR1, CCR5, CD2, CD244, CD53, CD96, CELF2, CHTF18, COL27A1, CTSW, CYTH4, DDX39B, DOCK10, DOCK2, DOK2, EMB, ETS1, FCGR3A, FGR, GABBR1, GALT, GBP5, GCNT1, GIMAP4, GIMAP6, GMFG, GNLY, GOLGA8A, GPRASP1, GPRIN3, GSTM2, GZMA, HAVCR2, HCST, HLA-B, HSH2D, IKZF1, IKZF3, IL12RB2, IL16, IL18RAP, IL2RB, INPP5D, IQGAP2, ITGA4, ITGAL, ITGAX, KLHL17, KLRB1, KLRC1, KLRD1, LCP2, LSP1, MAPK8IP3, MATR3, MBP, MCTP2, MFNG, MYO15B, MYO1F, MYO1G, NCAM1, NFATC2, NRBP2, OBSCN, PHYKPL, PLCB2, PLEK, PPFIA4, PRF1, PTPRC, RASGRP2, RCSD1, S1PR4, SAMD3, SASH3, SATB1, SELPLG, SFMBT2, SH2D1B, SKAP1, SLA, SLA2, SLAMF7, SLFN13, SLFN5, SMAD6, SORL1, SPN, SPOCK2, SRRM4, SYTL3, TBC1D10C, TENT5C, TIGIT, TRAF1, TYROBP, ZAP70, ZFHX2
Column: jitc-12-9-s004.xlsx-human_peri_tx_vs_cent_tx-ID

Genes (88): AKNA, ALOX5AP, AOAH, APOBEC3C, ARAP2, ARHGAP30, ARHGAP9, ARL4C, ATP10A, BIN2, CARD11, CCDC69, CCDC88B, CCL3, CCL5, CCR1, CCR5, CD2, CD244, CD44, CD53, CD96, CELF2, CST7, CTSW, DOCK2, DOK2, EMB, EOMES, ETS1, FCGR3A, FGR, GBP4, GBP5, GIMAP6, GNLY, GZMA, HAVCR2, HLA-B, HLA-C, HOPX, HSH2D, IKZF1, IL12RB2, IL16, IL18RAP, IL2RB, INPP5D, ITGAL, ITGAX, ITGB2, KLRB1, KLRC1, KLRD1, LAPTM5, LCP2, LSP1, MCTP2, MFNG, MYO1G, NCAM1, NCR1, NKG7, PRDM1, PRF1, PTPN7, PTPRC, RAC2, RCSD1, RUNX1, S1PR4, SASH3, SELPLG, SH2D1B, SKAP1, SLA, SLAMF7, SLFN5, SORL1, SPN, SYTL3, TBC1D10C, TENT5C, TIGIT, TMC8, TYROBP, UBASH3B, ZAP70
Column: jitc-12-9-s004.xlsx-human_peripheral_tx_vs_untx-ID

Paper: PMC11404285
